Paper: PMC9357191 (part 22 of 28)
Source: Rummagene, which extracts columns of genes from supplementary tables. Genes are given as human symbols even where the study used another organism, and not in the table's order.

Column: cir-22-0040_supplementary_tables_s1-s7_suppst1-7.xlsx-Supplementary_Table_S3-Unnamed_150
Caption: Click here for additional data file
Genes (486): ADISSP, TOB1, FAM161A, FOCAD, ANKRD50, DENND5A, PLVAP, DPP7, CD7, GMPPA, RALA, ALAS1, SEC62, RAPGEF2, POLR1C, SUSD5, XRCC5, NYAP1, PLK4, ZFP14, LIPT1, CCL4, PDHB, KIF3A, GPM6B, TMEM108, MPDU1, DNASE1L3, IFNGR1, CD2BP2, TEX14, MAGEE1, NPM1, ARAP1, ZNF174, DNAJC24, ERLIN2, KLHL32, PSMA4, CA2, CXCR2, CADM1, DNAJB1, CKS1B, NIFK, RSPO2, ITGAE, VPS45, THBS1, CD72, FANCL, DNPEP, PCYT1A, STX6, ZFAND5, PIP4K2A, ARHGEF2, CIP2A, SRSF3, AFF1, DLG1, LHCGR, ENOSF1, GTF2H4, SPRYD4, CANT1, TEFM, CEBPD, RIC1, DOP1B, EPHX1, IL4R, JUN, ILRUN, RNF14, SH3GL1, GNRHR, RFX3, RALGDS, ICE2, DGCR2, MED25, MROH1, LTB, UBA7, PRDM1, RACK1, ARHGAP9, GTF2A1, SF3B6, NMRAL1, SIRT3, AMMECR1, PTGFRN, C8orf82, SH3KBP1, CYB561A3, TUT1, PLOD2, DLL3, SRSF9, PYGO2, MPPED1, PPFIBP2, TRIP11, DHX15, RNASEL, ECE2, LMO7, FAM91A1, ARPP19, ADORA1, SAC3D1, AXIN1, TRIM34, PTPRJ, DIAPH3, ERAL1, LIAS, PURG, VLDLR, INPP1, GPR82, ELL2, LAIR1, CCRL2, ASPM, HNRNPA1, NUBP2, HSD17B11, SLC35G2, MPL, RSPH3, ADCY2, ATP6AP2, PABPC1, CAT, ARF3, WDR90, SEC24D, ZNF646, S100A4, RGS10, ADAT2, MACIR, SLC31A2, FCGR3B, B3GALT6, ANTXR1, GMIP, DNAJB11, MIMS2, ATP6V1B1, CDC23, GCSH, MOB1A, GJA3, SRM, AKAP9, AP1AR, ZNF708, HBS1L, SLC44A2, GCSAM, EYA1, MFAP4, RHPN2, CD86, DDHD2, TMEM97, RPL7, F13A1, NHERF1, COL11A1, GLUD1, LRRC58, KLRG1, PLAC8, ZPBP, PDLIM4, KRT10, CISD1, LUC7L, FOXQ1, PDAP1, E2F1, CYTH4, NOTCH2, ADGRL4, RBPJL, AKR7A2, CNOT9, ENO2, S100A12, LYN, B4GALNT1, ATF6B, COLEC10, MTHFD2, KRAS, LUC7L3, RRAS, SNAI1, OIP5, TREX1, PSMA1, ARSK, ZNF3, GSTO1, ACTRT3, NOCT, NEK4, NUDT15, RHBDL2, PTAFR, MTRF1L, PLEC, KIF23, MEIG1, SLAMF7, NCAPD3, MAP4K3, BTNL2, KRT78, ZNF687, ZNF569, TNFRSF11A, NTF4, IRF6, SPOCK1, ANKRD7, HYI, ERP27, FOXK1, CD244, PLD2, HEXIM2, CFP, ARHGEF12, IKZF2, FAF1, RIPPLY3, KPNA2, GNPTAB, PRXL2A, ROM1, AKNA, SERPINA5, IL15RA, GAB3, SELENOV, WIPI1, TRIOBP, DRC8, MRPL17, UFD1, SLC35B4, WDR7, NAA40, SSBP2, FHOD3, SYTL4, ITGA6, TRAPPC14, FAM135A, RAD1, MTDH, PIP4K2C, PARVG, C1D, GNA12, CYB5R4, LAT2, SFXN1, PHKG2, EBPL, EIF2S1, PDE7A, STAM2, C17orf58, ASXL2, MRPS14, SGK1, CDC25B, GLRA3, ELF4, IL4, CCDC158, FRMPD3, TSR1, CYBRD1, GNS, GMNN, CERS4, NAAA, DCUN1D2, CYFIP1, SPIN1, SKIL, SARS2, MSN, UTP20, ALDH7A1, MYRF, YTHDF1, PSTPIP1, DAZAP2, AGFG2, TAPBP, GAPDH, CRTC2, PFKFB3, AGBL3, ATOX1, ATP2B1, SLC31A1, MTHFD1L, GLT8D1, GLO1, FXYD5, HOXD8, PRAF2, SIT1, HNRNPM, KRT1, ASRGL1, DZIP3, TCTN2, ACAT2, KMT5A, PLSCR1, TSPYL4, XBP1, SNRNP25, EIF4A2, PLEKHO2, FGF2, MBOAT7, BACH2, NAP1L3, PDLIM7, HM13, PIK3R2, TXNDC2, METTL3, RNF144A, PCARE, SCN8A, CTSH, ABCB6, GSG1, BRAT1, MRTFB, BASP1, CDCA2, BCL9L, CLPTM1, FAAP20, LCOR, H6PD, SCAF8, BST1, KDM1B, RAB2B, SKAP1, ATXN1, ANKRD40, NFKB1, PPP1R14B, CLTA, CPEB2, SNX24, SGK3, SQOR, CCND3, PRKCD, BPIFB4, MTREX, RNF112, RNF213, UROS, POM121L2, PXMP2, BEST4, EIF6, ZNF318, FOXN4, SLC6A16, CHAC1, ABTB3, LNPEP, RSAD1, ST8SIA1, E2F6, SNX20, SIKE1, FGFR1, RIBC2, ALOX5, CSGALNACT1, CD3D, IFT25, NFKB2, NDUFS5, CRYM, WSCD2, BTG1, ZFP64, GRID2, FBL, PLPP1, ICE1, TRIM66, PLA2G4F, NR3C2, KRT73, ZNF157, LRRC3, DACT1, KDF1, S1PR4, UNKL, NUDT9, RAB20, PRIM1, NHSL2, SPON2, HIP1R, EVA1B, GABRG3, UCP3, APBB1, DNAJC6, PTRH2, OSTM1, UMPS, ARID5A, LPAR6, GAB2, CD96, ATP5PB, PRKCH, TFEC, GCC2, JADE3, HEMK2, CD9, SELENOT, PAPSS2, SBK1, FOS, NCF4, GARRE1, MYPOP, SLC7A6OS, COX7A2L, TIMP1, TBC1D2B, ARHGEF4, SLC6A9, TDP2, NCAPH, EXOSC10, ARHGAP8, TSPAN9, C8orf33, TGFBR3, CFL1, SDCCAG8, SETD1B, MPZL2, TSC22D1, IPO11, CBX4, METTL17, GNAT1, FYCO1, TSPAN32, EGFLAM, OAZ2, SAA1, TENT5A, RERE, SSTR2, SCML4, BBS10

Column: cir-22-0040_supplementary_tables_s1-s7_suppst1-7.xlsx-Supplementary_Table_S3-Unnamed_151
Caption: Click here for additional data file
Genes (479): FOXE3, SLC25A24, PDCD5, RPS18, PSMD9, NCDN, DUSP4, GBF1, ATP2B1, PTK2, FOXO1, CERK, LAMTOR4, PAK5, EPCAM, FBXW4, BSCL2, GSAP, ZFP36L2, CYP4A22, MAGED1, CLASRP, DPF2, UTRN, SYNE3, TMEM179, NDUFB7, DHX57, FAM3B, KRT1, CNGA1, UHRF2, AHSG, ABTB1, CLEC7A, DNAJC5G, GNS, CRACDL, GAPDHS, CFDP1, EIF5, HSPA1A, PLAGL2, GPR176, RASL11B, PCSK5, CASTOR1, TMEM126A, ACTN4, SP140, SH3RF1, FOXL1, TSHZ1, SEC11A, TOPORS, LY6E, RABGGTB, CCR5, FAM161A, NKG7, SRPK3, SYTL3, FCGRT, TALDO1, S100B, AHNAK, CENPV, GULP1, ATP6V1D, CYP3A43, MFN1, VAC14, FAM193A, C16orf78, ITGB3, FHL1, HADH, GEMIN5, RPL23, STING1, ZCCHC18, ANXA3, EGR2, DHX36, RCC2, AURKA, NUDC, CARM1, GPR17, R3HDM2, DNAJC28, NACC2, TCP1, SWI5, UBTD1, RIMS3, IFNG, MFHAS1, SASH3, INTS6L, MDH2, STAT1, CDCA5, FRMD7, ATP5MC3, COPS6, GRB2, ENTPD8, STRADB, CST7, SDC1, HLA-DMA, BIRC5, PBXIP1, LY96, SLC25A6, CD200R1L, TTC13, PRICKLE1, YPEL3, MAPKAPK2, TNFRSF13B, PSAP, SSNA1, SMC5, PTGR3, GLRA1, ETS1, SOX3, SFXN4, PYGM, RBP1, HHEX, FRK, KALRN, GABARAPL2, MPP7, F8A1, TDP2, STK17B, NCOR2, HERC2, TMEM192, CRHR2, LCLAT1, BLVRA, NUDT18, TYSND1, ARHGAP18, RHOH, TNFRSF1B, GALNT12, OXSR1, VCP, SAMSN1, PLAC8, HPF1, SESN1, ACTC1, MED20, IL7R, COL6A2, TPST2, DDO, RAB33B, DGKK, RGS5, PDCL3, AMIGO2, KTI12, ARHGAP39, CFAP300, HSPE1, CLCN4, SPAG7, NPNT, COQ7, UMPS, TCP10L, ASF1B, LGALS12, MTNR1A, ETV5, ARMC3, TCEAL9, TNFSF9, RNF38, MECR, SHISA5, ATP6V0B, HMG20B, ZCCHC9, MAB21L2, DDX19A, MFGE8, LRFN4, CHRNB2, SYT17, BBS10, DCK, GPR65, ZNF16, TIMM13, GADD45B, SMC1B, ATP8B3, TNFSF8, ERO1B, DDX54, NDRG1, ZMPSTE24, RBFOX1, GALNT2, MS4A15, BTF3, FUOM, PITPNC1, KCNA2, PCYT2, CHCHD7, RNF44, MTM1, CDK1, GFRA3, RBMXL1, PIWIL2, DNAJC12, GZMK, VAV3, KIF21B, RBM48, CYTH1, ATF6, RAPGEF5, BLM, NPFFR1, ZBTB4, GIMAP4, SMAD9, PLIN2, SLC16A5, THBD, TUBG1, RFC2, ATP9A, SART3, KCNF1, DLGAP5, NCCRP1, GRAMD4, SERINC1, HORMAD1, ADAM12, ABTB2, CHD7, AKAP9, POPDC2, HMBOX1, LANCL1, TDRD3, VNN1, FAM111B, USP54, DNAJB4, ERMP1, DARS2, GABPB2, NIPAL3, CEP89, RPA3, SEMA3E, DERA, RPSA, CD2AP, DNPEP, SMAD4, CTSC, NCOA4, MAGT1, PLSCR1, FRS3, DLX1, WFS1, PYHIN1, MFSD8, CLCN7, VEGFA, ELOVL5, PMM1, TIPE2, NFRKB, GRHL1, GLO1, SASH1, INPP4A, NUDT1, SSH2, PSMD11, SCUBE3, GCSH, POLR1A, TOM1, S100A10, EXOC1, FBXO22, JUNB, HDAC5, PRR4, TUBB2A, LRRK1, SPOCK2, IL1A, PSMG4, SCLY, PISD, MTARC2, SFMBT2, BMPR1A, MBP, VAPA, ARHGEF18, FAT1, CASP10, PNRC1, RAB8B, RNF166, KPNA3, ATP11C, PHYHD1, RNF6, ADAR, ZNF597, RAB19, FAT2, CEBPG, MCM9, HFE, TARBP2, PHC1, TM6SF1, STAG3, SLCO1C1, GON4L, ZNF667, SLC30A4, SPATS2L, PDCD6IP, CCDC184, CLPP, LAPTM5, CCR9, MAGOH, ABCC2, MZT1, TBC1D9B, DOK2, BHLHE40, MS4A1, E2F6, MEPCE, SNX10, RNF32, PLD3, OST4, SLC35E4, PLAUR, PRPSAP1, SLC25A53, SLC11A2, CNTN1, RPGR, NMBR, POLR2H, CXCL12, SF3A2, AOC3, RIPK3, ARB2A, AVIL, CORO2B, PIP4K2B, VPS29, SFRP2, PENK, VRTN, CDKN1A, POLM, NEK6, NPFF, THUMPD3, SRL, ZBTB11, CD83, ZNF319, ZNF23, PEPD, ASB1, SLC39A8, ARHGEF3, ITGB1, GTPBP2, GNPTG, PMPCA, DECR1, GFI1, GOT1L1, FEN1, PPP2R5C, PHF1, AURKAIP1, CX3CR1, RABGEF1, CD37, GCLC, PCDHB7, PSMB9, PRKCZ, UBR4, YAE1, GINS1, ARPC5, BAG5, STAT5B, OOSP2, JMJD6, IL18, C2orf76, RELA, GJB2, EXOC2, NFE2L2, GXYLT2, MRPL27, ABCC5, LPIN2, ADGRA3, KCNMA1, RAB13, B3GALT1, NOL4L, XRCC5, DHRS11, CRY2, GSTM4, TARS1, NSMAF, CD27, SLC46A3, MREG, MCM2, SELPLG, PXMP2, SCML2, GAS1, LAT2, LIN37, FICD, IPO13, ZNF365, BCAP29, CD33, CCN4, SANBR, OSGIN2, CYFIP1, EIF3I, NKD1, PLP2, NUP58, EIF4G3, PRKAG2, EDARADD, RRS1, S100A9, PTER, PCED1B, SLC2A4RG, FAM81A, RNF141

Column: cir-22-0040_supplementary_tables_s1-s7_suppst1-7.xlsx-Supplementary_Table_S3-Unnamed_152
Caption: Click here for additional data file
Genes (486): C3, BHMT2, SNX19, SPOCK2, FAF1, ADRB2, GGT1, CTSD, EMP1, CRYBG3, LEAP2, IL20RA, PNN, H2BC13, LY6D, TRAF1, XRCC5, MASP2, NUTF2, XPA, TMPRSS13, HOXB9, APLP2, MCL1, ATG14, SEMA4A, FADS1, THBS2, FAM76B, SPATA12, PIH1D1, SLC25A22, CDC25C, PDCD2L, SKA1, QTRT1, TCF19, METTL16, MAPK9, ACSS1, DHRS7C, APOL1, MOB2, HMGB2, GTF2H4, PCBD1, TANC1, ADAT2, PTPN13, ADAM19, SHISA2, AGPS, LSM3, SNTB1, LGALS3BP, SMC4, PILRB, RABGAP1L, PALM, PREX1, TRIP13, AKR1B10, ZAP70, PLEKHA1, PPIC, FILIP1L, PPY, RASGEF1B, EGFR, ERGIC3, TAAR9, CCT5, IPO9, DENND10, MXD4, TUBE1, CAV1, RSPH3, TAF4B, PTER, KLRD1, ACOXL, GGCX, DMBX1, IL18, CASP7, TSPYL4, NR2C2AP, STAU1, PERP, MTR, ANXA4, NSF, PPP1R13L, CCNT1, LRRC75B, SLC9D1, FKBP1A, TACC2, MTOR, HSD11B1, ACYP2, IRF8, TEDC2, TMEM14C, POLR1H, ZBTB18, SNRPD1, MCTP1, DDX56, DSG1, SLC66A2, BRIX1, CD209, PPIA, AHSP, CDKN1A, DDX47, TAGLN2, P2RX7, NCAPH2, SNX9, TREX1, GJD4, BRCA1, TMEM80, MED21, FER, GIMAP4, ANXA7, FANCF, ARHGEF9, RAB35, EDEM3, MCCC1, SPIN1, DDIT4, CIPC, EIF6, TDRKH, GZMA, JCAD, THADA, RBL1, TPM4, PSTPIP1, CLEC6A, CTSZ, TANK, PRR35, SNRNP25, DNAAF2, ZC2HC1A, CLK1, CALM2, RPL7, SMIM3, PTPRCAP, GRM8, TICAM1, AJM1, ACP5, KIF20A, CCNDBP1, CD34, ALPK2, ADH7, PPID, GDPD3, ALDH1A2, APC, SNX20, THAP1, ARL8B, TMEM161A, SIT1, KIF26B, SAFB2, LRP12, CYP3A43, USP10, AGPAT2, ARHGAP29, MATN2, CA13, CHD2, IFITM2, DENND1B, CHD6, STING1, RBMXL1, ACOT13, TTK, SARS2, PSMD14, CACNB3, PPP1R2, NAT10, OSTF1, BCS1L, PRDX6, KRR1, POMC, STMN1, INPP4B, TPRG1L, GOT1, SPINT2, NFKBID, USP21, GEMIN4, SCML2, DIP2B, GMEB1, AQP2, RPLP1, ITGB7, FKBP5, CHD7, TNFRSF17, ST3GAL2, C16orf54, IFITM3, TSN, AP1G2, TK2, GASK1B, CHRNA7, CRX, NKAIN4, PIGT, ZNF251, SRF, CDC42EP4, NRIP1, ARHGAP26, PLXDC1, NIPBL, MCM7, PURB, TECPR1, RAB3C, IGSF10, C19orf81, LDAH, PTPN2, POLR2E, CEBPG, NDUFV1, NME1, PLPP3, C12orf75, MKNK2, SPAG5, EEF1E1, ABCA2, PLD4, GSTM5, NDUFA7, CA10, WDR33, DENND2B, UBTD1, INPP5D, POLR2L, SAP30BP, MICOS10, ZHX3, VIPAS39, ATOX1, GRWD1, TNFSF12, DTX3L, RNF6, CCL5, ACAT2, COLEC12, APOBR, BET1L, BRS3, CSNK1E, ACHE, ST6GAL1, CD86, GNG10, COL25A1, NPFF, MEGF11, FLNB, IGFLR1, ADNP, FOXP1, RPL18A, ATP6V0A2, DPP4, SERPINB9, PLEKHB1, PRPS2, PLGRKT, RAB20, DYRK2, AP1B1, SACM1L, SLCO3A1, TAF12, PSMA5, FYTTD1, SPINK4, MAP3K3, ASF1B, FERMT3, SORL1, PGD, PRKCA, MAT2A, DOK4, CMBL, PYGL, PLTP, NUPR1, CCDC137, SH3PXD2B, IREB2, GLT8D2, THOC7, RPA3, NDUFA2, CHEK1, UBL4A, PRKCE, REPIN1, WASF2, GSAP, TNFSF10, MTPN, TIPIN, FABP3, DIAPH3, TIMM17A, SGCB, RGCC, MEX3C, COL6A1, PRRG1, TSHB, IL4I1, ADH4, RAPGEF2, MNT, GBP2, INTS6, MRPL48, SERPINC1, AKAP13, RIPK2, SLC15A4, ADGRG3, ADAMTS4, APBB1IP, ZNF367, KCNJ8, ANAPC16, PADI2, ATP6V1B2, DERL1, NUP93, AP1S2, RAB3GAP2, HNRNPA1, S100A6, LYPLA2, CXCL2, EFEMP2, GCAT, COG5, KITLG, JMY, SNRPA, EID1, POLM, CLCN3, PARPBP, PAX6, COPZ2, S100A11, HSD3B1, GCC2, F2RL1, HCK, SLC25A6, MIS12, ABCC1, PDE4C, CCR9, MYH4, SLC34A3, H3-3B, CLEC2D, CYP27B1, DGKA, PTS, TNFRSF11A, TRAF3, PPME1, ABRACL, CTSH, SPG7, ST13, PAN3, UNC50, DPM1, MOSPD3, PCDH19, SMARCA1, SGK1, SIDT1, OSM, CD7, MOB4, SLC15A5, ICAM2, CARHSP1, FBXL4, MYL2, LST1, ELP3, COMMD1, TRIB2, RASGRP3, TTC21B, KAT2A, CRLF3, ABHD3, IGF1R, PAFAH1B3, KDM4C, DNAJA4, TOM1L2, GCKR, GALNT12, ATP1B1, NT5C3A, CAV2, DAPK1, PHF1, HSPA13, NEURL1B, IQCB1, EMB, ETV5, SPNS1, SLC10A3, ELL3, ZMAT1, PTGFR, RRP12, ANP32A, EPS15, DDX24, NCALD, LRRC20, GPN3, NYNRIN, PSME2, C9, SCARF1, IRF7, HYLS1, ECE1, RUNX3, CACNA2D4, PLXNA1, TXNDC15, MED12L, APEH, SPECC1L, SMTN, TUBB, TADA1, MSMO1, KPNA1, YBX1, AMMECR1L, HASPIN, PTPRO, CARM1

Column: cir-22-0040_supplementary_tables_s1-s7_suppst1-7.xlsx-Supplementary_Table_S3-Unnamed_153
Caption: Click here for additional data file
Genes (495): UNC119B, MTF2, SLC47A1, PSMA2, IER5, UNC119, ARHGEF7, B3GNT2, KIF20A, NCOA7, UBASH3B, TLR4, MGST3, MTHFD2, ANKDD1B, VDR, TRIP13, NEU2, CAPZA1, CAMK1D, BCKDHA, APOC2, PTGES, CD244, KIF11, PRORP, CSF1R, SURF1, M6PR, SNRPE, IRF1, PALB2, RGS16, IFFO2, ARFGAP3, GRAMD4, CAPN3, ITGB7, SDAD1, RTN3, PGBD3, TAPBP, DUSP18, USP9X, STN1, IMMP2L, PGR, APH1B, ACYP2, DND1, JAZF1, ETFB, CHCT1, SAMSN1, ITPR1, UBE2L6, REXO1, BACE2, IRF2BP1, SLC67A2, PTPN2, CDC42SE2, NPC2, PRSS33, DKK4, VPS13B, NFKBIZ, PRNP, LIPT1, DNAJC6, CD14, TMT1A, TRAF1, THEM4, RAB17, DUSP1, FADS1, TRIP10, EIF2B4, NLRC5, SOCS3, FREY1, JARID2, SUN2, NR2C1, GNPDA1, SARAF, DNAJC8, CLEC2D, CRIP1, USP3, KIF6, TMED3, RAD54L, GIMAP8, MANSC1, MTHFS, PLIN2, SMPDL3B, KIF13A, FAM47A, RNF8, TAF6, RPL6, LIX1, RHBDD2, NHSL2, DGKH, LSM2, EEIG2, IFI44, UBE2L3, SLC25A31, CD83, MORN1, HLTF, SMC2, BLOC1S1, C19orf47, TREML4, PROCR, PET117, GSPT1, STIL, CDIPT, DUSP7, MAN2C1, EIF4G2, NCEH1, CHCHD2, CLCA1, FCMR, AGBL2, NPM3, MORC4, EIF2AK3, UBE2C, DENND2B, TNRC18, HS6ST2, EVL, NDUFA1, PDE6C, DNAJC22, RBM8A, NAGPA, NKAPL, HMOX2, EGLN1, IFI27, ZNF420, ATP1B1, HOXC4, PML, PXDNL, STARD10, BMPR1A, SEC24D, CENPM, EMC2, CEP120, APOD, PCBP1, KRT72, PFN2, NBEAL1, SLC27A2, XPC, DIO1, UBE2Z, PLD3, SLC2A3, URM1, FARSB, ATP5MC1, KIF7, CHDH, ARRB1, ASF1B, GRAMD2B, AURKA, PDIA4, MXD3, ZNF395, GSTK1, SMIM14, ANGPTL4, SIM1, MBP, HSD11B1, TMED2, NFATC2IP, WASHC3, FOXK1, ID1, SNAPC1, ORC5, IFT20, SLC17A5, PIDD1, MYOZ2, DDX60, IPCEF1, HLA-DOA, HEMK2, MMP16, BTF3L4, PPDPF, MALT1, CSTF3, EXT2, SLC25A3, GNAL, SPSB2, RBM42, ARHGAP18, H2AX, TSPYL1, DYNC2H1, EIF2B1, PRPS2, ELP6, TUBB6, LCLAT1, HIVEP2, SMARCA5, CDC25A, KNDC1, TRIB2, TOR2A, RFPL2, BCL3, NR4A2, CHPT1, VCL, LUZP1, ACAT1, LHCGR, TMBIM4, MRPS25, ENTPD2, PHKB, PTPRO, E2F2, TRIM5, PPARGC1A, SAMD4B, SRSF2, IL36R, CXXC5, CD180, PRKAR1A, SH3PXD2A, XK, NSD1, FLYWCH1, IFITM2, MTX2, NOTCH4, RASGRP1, ISX, KLRK1, SLC14A1, SH2D1A, MIEN1, TMPO, ZC3HAV1L, FASTKD3, SNN, ST6GALNAC1, PIH1D1, ZBTB22, NRP2, TFPT, MOV10, SLC25A38, LDAF1, MGAT2, CMTM3, IL38, SELENOS, BCAS1, GIMAP6, FOXP1, SEPHS2, MTMR3, PDE3B, OFD1, TAGLN2, TOR1B, AHSA1, MRPL34, FBXL6, DNAH17, THRAP3, SSBP1, ZFYVE19, PPP4R4, IL10RB, MGLL, DLGAP2, SUV39H1, DLST, PABPN1, GOLIM4, PPP1R13B, POU2F1, SHISA9, CCT5, ADD1, ATXN7, ALCAM, GDNF, PRKCB, ATG16L1, FAHD1, RASGRP2, TMBIM1, MARCKS, TBC1D9, DVL1, ABCB7, KITLG, TMEM205, NLRP6, CACUL1, SLCO4A1, LRR1, ABR, NUP85, PCDH1, MUC6, CCNL1, SELENOH, PIK3CD, CLIP2, ADGRL2, HEXIM1, SSR2, TMEM245, GPD2, TRIM14, ANO3, AS3MT, NTPCR, XCL1, CDH19, H1-2, UBA3, TIMM44, ARHGEF4, APOBEC2, GPRASP3, TBC1D8, UROS, MRM1, HLA-F, PLPPR5, SLC4A2, SMYD2, RGCC, CXCL6, DIP2A, HSD17B2, HDAC6, MRPS18C, CDC50A, TLE4, TSNAXIP1, DHRS1, NDUFA2, PDF, KLHL36, ACOT8, IRF7, CXorf38, PCDHA5, ARHGAP32, MCM7, SBK1, LMCD1, POR, RHOB, SOD2, TRAF3IP2, TRMT44, KLF6, GSN, SSU72, SINHCAF, ARHGAP8, SGPP1, HYAL2, TIMM23, SLC30A4, DEDD2, STK40, ARHGAP10, GNG12, PPWD1, SLC28A2, DNASE1L3, CLIP3, TCP1, ALDOC, NCCRP1, TCF25, SERPINF2, ANKRD27, SLC35F5, UHRF1, MGA, PRAMEF12, TSPAN5, BMAL1, SAP30, TMEM161B, LYN, CNKSR2, AP1B1, DGLUCY, TLE3, ZFP1, CIB1, NFRKB, ADAMTSL5, CCL17, ARMCX2, ITGAE, PEX16, ASPRV1, SSX2IP, BCL6, CCDC69, PLCXD2, DNAAF9, SLC52A3, ZNF234, GLIPR1, MRPL36, TMOD2, FUT8, GPANK1, WIPF1, C8A, TTC27, SLC1A4, HAO2, DBNDD1, RNF187, GZMM, RAB11FIP4, FAM133B, RING1, CCDC171, ACER1, COLQ, NCS1, EME1, PRAM1, EPS15L1, MIGA1, C10orf120, GCOM1, RAB33B, KRTAP10-12, YEATS4, HIBCH, HHEX, GAL3ST4, PRELID3B, APBB1IP, PDK3, CETN2, DCUN1D5, TMEM70, MRPL48, PAPOLA, AAMP, ACOT9, SLC25A33, TXNIP, HSPA6, DEGS1, NCOA5, FAM167B, COL3A1, ACSL4, DCLRE1C, FUT4, JTB, FRRS1, LMTK1, TCF19, PPM1F

Column: cir-22-0040_supplementary_tables_s1-s7_suppst1-7.xlsx-Supplementary_Table_S3-Unnamed_154
Caption: Click here for additional data file
Genes (487): TYSND1, JAK2, FAS, CDK16, LSM2, GLRX, ENOPH1, NUP85, STK10, GPR32, POLA2, VTA1, CLSPN, SULT2B1, DNASE1L3, RPLP1, BIN2, EIPR1, RPL36, STX8, EXT2, RASA1, HIGD1A, TRIML2, TMED10, NECTIN4, FICD, CAPNS1, HELLS, FRAT1, SIPA1L1, CAMK2N1, MTHFD2, CLEC1B, NECTIN2, OASL, NUDT9, RRM1, HCAR2, DLG3, UBALD2, PCBD2, GBP7, HLTF, MED28, PIGU, SEC61G, KLF12, LIMS1, NR2C2, CPZ, AIP, H2AB2, RMDN3, SLC11A1, NDC1, TXNDC5, SLA, HES6, PRPF31, CDKN1B, TMEM204, POMP, D2HGDH, KLK5, RNASEL, SEC61B, ARHGDIG, CZIB, SMTNL2, ALCAM, ARMC1, CCKBR, ATP8A1, PLAA, SASH1, ERCC3, CCDC25, ACP6, PVRIG, API5, GPR84, PLD3, CINP, YWHAH, PRSS16, RSPH3, CLIC4, TENT4A, NAAA, ZNF223, MDH1, RNASEH2C, SH2D4A, DYRK1A, THBD, SPTBN2, CAPRIN2, GADD45A, PRF1, PECAM1, KLHDC2, IDI1, PRMT3, LARP1, ETV5, TUBB2A, KRT2, MCL1, P2RY2, SOWAHC, CD8A, HECA, EGR2, S100A8, RPS14, CPNE2, LY6E, NACAD, B3GALT5, MPC2, TRIP4, RETN, MICOS10, NENF, TRPM6, UBE2W, LGALS9B, SH3GLB1, CXCL12, DSC3, MPZL1, TNFAIP8, SLC3A2, UBA7, MAX, SYTL4, STX3, GAK, TEX9, CAMK2N2, CSTA, KDM4B, ADM, LEFTY2, EIF2B1, LRPPRC, CAT, FGFR1OP2, STX18, CBR3, PYCARD, ZNF692, PAFAH1B3, ANGPTL8, GPR37, SLC6A15, RAB33B, EIF2A, LARP4B, GNGT1, DAXX, ZNF804A, ARHGAP19, POU2AF1, ALOX12B, COPS3, CCDC91, HNRNPA1, RETREG1, GPR155, UNC50, OLIG2, EMC2, FGG, MT1E, MEGF8, ORC5, NEU2, ABCE1, ABI1, TBC1D9, NCAPH2, SLC46A1, LIG4, EPM2A, PIK3C2G, TERT, TLK1, TTC39C, RUVBL1, GRHPR, EVL, ETFRF1, RFX8, PTPRB, DNAJA2, ZNF318, MAT2B, MRM1, ACBD6, HDAC9, USE1, TMEM108, KIAA0930, SLC35A5, APC, MRPS18C, WBP4, LENG8, OSBPL11, LYZ, KDSR, HIF1A, KRT7, CREG1, NHP2, MAPRE2, FAM120AOS, IGFBP4, GCHFR, SRSF9, NBEAL2, TACC3, BMX, DNAJA4, FOXO3, CHD7, KIF5C, DNMT1, STK11, AOC3, PIAS1, RAB20, TRIM11, FLT3, MRPS16, ZER1, RGL2, TMEM33, CSMD1, BCHE, KLC1, NRP1, CHUK, PLEKHA1, CD96, EEF2, DOCK11, WWP1, MSTO1, SMIM5, ITGB8, BATF3, COX6A2, PNPLA8, SND1, FERMT2, PPP1R14B, UHMK1, PHTF2, GIPR, RNF216, LAMA4, RAB23, SYNGR3, LOXL2, PHKA2, TRAF3IP3, EPCIP, NAE1, UBQLN2, ORAI2, ACTB, INSYN2A, TUG1, TOM1, CNPY2, RPA3, BIN1, FGF1, KCTD12, ESPN, RERE, ZW10, CCRL2, RNF125, TOX2, CIB1, TWSG1, MCTP2, DCAKD, CCNG2, SRPK3, HASPIN, DDX41, INTS4, SMAD3, RBM10, SGSM3, ACTG2, NTS, SLC25A51, GMNN, TBC1D22B, POLR3B, KCMF1, CA2, IP6K1, SAGE1, B3GAT3, CEBPA, ABCB9, IRF2BP2, LSR, S100PBP, ZNF747, LBR, AIDA, TLX1, AP2A2, VAV1, MYO1F, FUBP3, RTP3, MRPL42, ATP2C1, NFKBIA, SERINC4, ROCK1, SMG6, GSPT1, NUP210, SOBP, CCL17, SPTAN1, RCN1, ZNF10, MRPL52, ATP2C2, VRK1, LRRC61, C8orf76, ETS2, PSME2, FOXP1, KCNQ5, ALDOA, CPXM2, GALNT2, CHMP1B, MCM2, FOXO4, DLGAP3, ADORA2B, CORO1A, CDS2, CRMP1, ISLR, DSTN, MS4A7, HEXIM2, YTHDF1, DENND5A, CLCN4, TG, ACADVL, KLK4, NCAPG2, PROM1, RAD18, IRF4, PPM1J, TFPI, RPS25, ACOX3, EGFL7, ANTKMT, PSMF1, PRORP, APRT, DIP2B, TFRC, RRAS, WDR1, BACH1, RASA4, ACSS1, TMEM87A, MYC, METRNL, LRRC3, DUSP12, KCNK5, CDH11, JMJD6, ZNRF1, FBP1, GNAQ, NR4A3, ARHGAP39, CCNDBP1, UTP20, FCRLA, PPIB, TMEM209, APOE, CRACDL, PNPT1, FAM3A, RAB43, HAVCR2, TOR3A, FBXL18, PPP6C, TCF7, IPCEF1, IL6R, PIP4K2A, IFITM5, ZBTB48, NASP, CDR2, PCMT1, SETD4, EPHB1, IL15RA, ADARB1, SEC23A, IGSF11, AKIRIN1, CEP68, ZRANB2, ADAM23, ATAD2B, TNFSF13B, BASP1, ATP6V1B2, FGF2, CRYZL1, ANKRD54, WNT1, OBI1, RASL10B, SLC39A3, ASPM, ENKD1, TMLHE, PDE6D, ZNF598, PLBD1, F2RL1, ANGEL2, PNPLA6, AARSD1, PMM2, IER5, WIPI1, BNIPL, MOGS, RGS7, HLA-DOA, ELOC, GSTO1, PSEN2, R3HDM1, ADCY6, RNF41, FARP1, TREX1, CDK5RAP3, MEF2D, GALNT1, PTGER1, DUSP4, FKBP2, ACAP2, PTPN13, RPS27, CDH1, TAOK3, GTF2B, MBLAC2, DDT, LRRC41, MLH3, C16orf54

Column: cir-22-0040_supplementary_tables_s1-s7_suppst1-7.xlsx-Supplementary_Table_S3-Unnamed_155
Caption: Click here for additional data file
Genes (482): STAT5A, PSMG4, EPN1, PALM, VN1R1, SNRPA1, DHCR7, ZEB2, S100A9, CUZD1, LSG1, RBMXL1, FAM53B, ANP32A, MEX3B, TMEM231, SKIC8, CDK16, LYL1, CALU, EFHB, CRK, ICAM1, IKZF3, MIEF1, ZBP1, UAP1, STARD10, CARD10, KLF3, PNRC1, NEIL3, TEX15, AKR1B15, OLFM1, BCL2L12, LARP1, DNAJC8, IGF2BP3, NIBAN1, LY86, COL6A1, RETREG1, ZNF607, TIPE2, ATP5MF, H3-5, TSGA10, TEP1, TNNC2, GREM1, FCGR2B, PRDM14, HACD1, EHMT2, DNAJB11, MCUR1, SPINK13, CCDC83, POLG, BCS1L, HCFC1R1, C19orf44, ATAD2, SERPINB1, PRKAB1, ELOF1, TRD, DUSP3, DRC11, NEURL3, ARMC5, PLP2, EZH2, BTG1, FGF12, FYRD1, COPG1, RPL3, CD28, FGD3, MS4A1, COPS6, HLA-DRB1, ACTN2, TTC28, MFAP3, SCP2, ZNF565, TMEM119, MAPK8IP2, FOXM1, NIT1, RASGRF2, PHF3, ZRANB2, S100P, MATK, GYS1, NFYC, SPTBN1, BCL6B, GBF1, DUOXA1, MAP9, ZCCHC24, CD180, SLC15A4, MOGS, POMP, WDR83OS, GJA1, REEP2, ERO1A, ALG2, SLC27A3, CCNA1, ZW10, TFEB, KPNB1, FCRLA, HMGCS1, HABP4, ALDH1B1, EFCAB14, ATP6V0A1, DPY19L1, PLEKHH3, TRAPPC2, MECR, RASSF6, LIFR, SMG5, TOPBP1, TMEM100, STX7, NSG2, RHOC, ANKFY1, GNAL, ERLEC1, ITGB2, PSMC1, JTB, CDC25A, FCHO2, NUDT14, TIMM10, TCF4, SIX3, SEMA4G, POLR2J, DTX1, CCN6, CIPC, HP, IPO7, ADCY8, LRRC3, HSD3B2, TPR, ARHGDIA, RAB7A, SMURF1, GABRR2, DNAJC1, NR4A2, PLEKHM3, ELP4, DLGAP4, RCC1L, SLC44A1, BRD3, NF2, E2F6, PUS10, COX18, PRDM1, TIMELESS, RBP7, SSH2, WDR1, ARMC7, SPTLC1, DHRS7, NEDD4L, DNMT3B, COX5A, POLR2H, BBS9, MAB21L3, DSTYK, SACK1C, NNT, PTPN23, FOLR2, SDHC, LRRC26, PCLAF, MAVS, SANBR, RAB31, FBXO2, RFC2, TIGAR, GPRC6A, UCHL5, TXNRD1, TMOD3, SUCO, KIF22, MCM7, GPR34, ATF7, ARHGEF40, PIGF, CNR1, ADGRL2, ZNF135, PISD, POU2F1, POU6F2, ZBTB18, CFAP20, POMGNT1, KATNBL1, DALRD3, RORA, IMPDH2, VAV3, ZFP36L2, MBD1, KCTD9, PSTPIP2, TBX6, SLC5A6, MTSS1, UBIAD1, SLC30A4, SERPINB6, PAQR7, PSEN2, S1PR4, GID8, GPR171, CASP7, FRZB, ASB13, CDT1, SLC30A6, NDUFV3, PLCD4, MT1A, TSPAN4, ENPP2, PUM3, CCL16, LYN, EBI3, FAF1, DHX58, IKBKE, PEX2, TLK2, GPR183, P2RY10, TRAF3IP3, CPM, DDIT4, DFFA, ARF6, SRPK1, PRPF6, SKA2, SPR, PTGER3, ZNF821, CPNE5, MGST2, STX2, APOOL, CPOX, AVIL, RNF115, FAM78A, EHD1, SPC24, STAT4, ENC1, IRF8, CLDN1, EIF4H, ZZZ3, C8orf58, TRIM14, CLIP4, TPI1, CCR2, TBC1D2, CFAP36, SH2D1A, MGAT1, RALB, RMC1, RASA3, AIMP1, PNPO, TBCCD1, CDC37L1, SPPL3, CD40, ZNF512B, TMEM219, DCAF17, SERTAD2, GPRIN2, FXR1, XK, PTGER1, FBXO15, VEZF1, NKRF, HCK, DOK1, KIAA0930, USP34, CUX1, KMO, POLR2A, C9orf78, GAS2L3, SPPL2A, PEA15, P2RY12, UPF1, SDAD1, URB1, ANKRA2, C11orf96, CTNS, ME3, LBP, SETD2, DOK2, IL10, EDEM1, SENP3, PTDSS2, ZSCAN12, RANBP10, ELMO1, ATP5MC1, RTL5, EGLN3, GRWD1, KLC4, FAM241A, NCKAP1, PLAC9, TNFRSF1A, MSR1, DNLZ, AFDN, GRM1, FRMD4B, NEK1, S100A2, FAIM, ADISSP, PIPOX, DOHH, IL2RB, MAT2A, CHMP1B, PDE8A, GBA1, MT2A, IFI35, RPP30, SLC19A2, DNAJB6, PERP, ZNF329, RECK, FBXL5, KLRD1, SPATA24, RASGRP1, PDK3, IFT46, SLC2A4RG, RER1, ZBTB10, TMEM131L, TNF, TGS1, CNIH1, SIGLEC1, TRIP4, METRNL, NUP93, MPPED1, N4BP2, CTSV, SELL, NCR3, DEK, PACS2, METAP1D, MYH7, MTRES1, RNASEH2A, PEX11B, SOCS1, AVP, HSPA1B, RGS2, WBP2, PPP1R14C, NIBAN3, POLR2B, ETV5, POLA1, KTN1, IZUMO1, HM13, STK39, DBF4, KLRK1, BIN1, GPM6B, CCDC28A, RNASEH2B, IL4, RGCC, CYP3A7, ARHGEF26, NECAP1, CERS4, AGPAT4, ATF5, PTRH2, LRRC57, PEDS1, BEND5, CADM1, MAGOHB, EZR, TULP1, ITGA6, NFE2L3, KARS1, SETD4, GSTP1, BCL9, PPARGC1B, IFIT1B, RCC1, VARS1, SCML4, CP, PLD3, IDE, GTPBP4, MAFB, EPS15, UHRF1, LRP1, LSS, NAT1, MCF2L, TNFSF4, RAMP1, COX8A, LEF1, MTA1, DNASE1L3, CYFIP1, POLE3, BICRAL, TFEC, C10orf120

Column: cir-22-0040_supplementary_tables_s1-s7_suppst1-7.xlsx-Supplementary_Table_S3-Unnamed_156
Caption: Click here for additional data file
Genes (479): FBXL8, UBE2L3, CYTIP, ZNF106, UBXN6, ME2, FAM20A, SAMHD1, MCTP2, ARHGEF2, ANO8, ZMYM3, ITPRIP, DHCR24, TEKT1, ZNF658, PRDM14, WIPF1, FAM43B, COX17, LONRF3, DEAF1, LMAN2L, RDH11, UBE2J2, PLEKHF2, KLHL27, ABL1, MAPK11, CHRNE, LRRC8E, ABHD14A, SRCAP, ANXA4, ID3, IFT43, SDCCAG8, NDUFA8, MINDY3, DTX1, KIF4A, YARS2, CASP10, HFE, TOX2, USP4, F10, COX5A, RTP1, PAN2, VMP1, WDR81, CAPZA1, PABPN1, TMSB4Y, MMP14, TNIK, HTR1B, DAPK2, NR1D1, GNGT2, ZBTB18, LIMK2, FCRLA, IL6ST, PARK7, MIS18BP1, LDLRAD3, RPL17, GM2A, LHX2, PSEN1, SLC25A11, CHPT1, LCMT1, HMGA2, LZTFL1, PLK3, HSPA4L, MTHFD2, PSMB10, SLC9A5, COPB1, ZGRF1, UBE3A, MGST2, CENPM, CKS1B, PBDC1, DLL4, CHD7, HTRA1, ASCL2, WSB1, SAV1, BOC, TMEM14C, TPM3, CDK4, TRAF5, STMN2, CCR9, IRF7, LTA4H, CYB5R1, ASB16, MCM2, C1R, RCAN1, TKTL1, LRRIQ4, PLEKHA8, MDM4, SGK3, HMGN5, HNRNPH1, HMGXB4, LGALS7, ARHGDIA, KYAT3, FABP9, CASP7, GPR65, NDUFA10, TNFSF8, GRK6, MIF4GD, CASP8, CRYZ, ATP5IF1, LPXN, PRKAB1, STK26, NAP1L3, MXD1, NANP, TAF9B, RAPGEFL1, ADAM22, NEO1, GNG12, ZEB2, SKA2, MTMR14, APOLD1, CD6, TDRKH, OGT, BPHL, MYO7A, PPP2CB, CYRIA, PASK, AKR7A2, TPCN1, DUSP16, GRIA3, ANAPC15, EIF3K, GRIN2D, KDELR1, ACYP1, RFLNB, GALR1, XAF1, LEMD2, PCLAF, CNR2, RNF144A, CA2, PIGF, KIF2C, MT1X, ST6GALNAC5, TPI1, TMEM169, ATP11A, MPZL3, EMC6, TACR1, TM6SF1, IFT80, TSPAN31, LRRC23, ALYREF, ACTN2, PCGF6, TSC22D3, NCAPH, ERP29, HACD4, MED25, JMJD1C, PCDHA6, TNFRSF4, IL2RB, OSBP, PLAUR, POLG2, CPXM1, IL12RB1, POU2AF1, ARL5A, SLC25A32, BZW2, PNPLA3, FBRSL1, GDPD1, ZNF354C, NABP1, PAIP1, PLK4, FPGS, CD247, NAP1L2, ABI2, CYB5R5, CHRNA6, KLC1, TAGAP, SDHAF1, UGCG, POLM, SIN3A, DECR1, LAPTM4A, LRBA, NUP188, CYP3A5, AKR1B10, PUM3, IL18BP, DNAJB1, LIMD2, NFATC1, PSIP1, SNX21, CR1L, LAPTM5, SFT2D2, PLEKHF1, STC1, ATN1, DPT, LYPLAL1, TEKT5, FAM89B, NMRK1, EEF1E1, NDUFA12, ATP5MC2, VPS37B, SLC38A2, PDE6H, RNF167, MRPL15, MICAL1, TMUB2, MMP19, FAM86B2, CXCL14, RABGAP1L, DOCK9, DNAJB2, CKAP2, TRMO, SMAP1, FAT4, TESK2, RGS2, PTTG1IP, MARF1, POU2F2, RPL21, KRT2, GPR18, KRCC1, TRIM11, BPNT2, PTCD3, TRIB2, P4HA1, NEK6, ACVRL1, CCL4, OSTF1, CASZ1, TGFB1, CLCN1, APOBEC3A, ADCY7, TNFSF9, NIPA2, MCM5, COL6A2, SMYD5, IFT172, SMCO4, BMP2K, PLXNC1, MAU2, PTPN18, CA12, AKAP19, MAP2K4, NFKBIE, RBMS1, ADRB2, MOSPD2, HACE1, PIK3CD, DMRTB1, CXCL10, SQLE, GNG2, FOXN2, PRDX4, RPL34, ADA, ITGAM, STX7, TMEM183A, LRRK1, TLCD2, SNAPC4, MRC1, PCCB, HR, PLD1, NOC3L, DSP, GCHFR, POGLUT2, ACTR6, TEAD4, AKAP5, MVD, CERS2, GPM6B, RNF31, ATXN2L, KLF6, EPM2AIP1, DGKE, NECTIN1, ADAM8, NFE2L1, ZC3HAV1, RXRA, FH, FAM117B, CLIC4, HCK, CASP4, CRLF1, COPS5, PWWP3B, BCAP31, SERPINH1, RPS27L, GBE1, ECM1, TMC1, LGMN, EXD2, GKAP1, SLC10A3, DIAPH2, DMWD, NADK, TMA7, SDCBP, PRCP, GRHL1, RFC4, MTF1, PDXK, CSNK1E, TMEM45A, RNF144B, HIPK1, CA4, DLG3, GTF2H4, EAF2, TIMM17A, IFIH1, ETS1, GHR, NUDCD3, COA5, ZBED4, CARMIL2, CLSPN, VMA22, CA8, HINT1, ZNF365, FOXP1, GRK4, KCNF1, NAV1, MED13L, ELF2, FANCB, RBM4, NINL, PCSK6, TTC7B, ZNF263, EFCAB14, DDX56, HERPUD1, GEM, RTCA, ITGA4, KCND2, PDCD1, ALDH6A1, CASTOR1, PRIM2, GTPBP3, VRK2, ARHGAP22, ZNF790, WDR13, TNFRSF9, KLK10, HLA-DOB, IRF8, CPM, JCHAIN, RPIA, TMEM230, GHITM, OPTN, DPYS, EIF4G2, NCBP2, DENND10, SSR3, APLP2, CLCN7, NDRG2, MRPL1, GSTZ1, MED7, SPAG7, NAV2, LMNTD1, KIF3A, RTBDN, LSR, ZFP30, ABHD15, ST3GAL4, NIT1, ZDHHC18, PRPF31, ALMS1, OTOG, SPINT2, RFC3, SMPDL3A, BFAR, RCN1, STK33, VPS13C, PSMG2, IFIT2, CCRL2, QSOX1, SAA1, CDR2, PLA2G15, CHST7, CLIP1, ACOXL, VPS53
